Gene lists read by software from the paper's tables and supplementary files (Rummagene). Names were converted to human gene symbols, whatever the organism studied; row order is not kept.

Genes (7): GAPDH, E2F7, E2F8, E2F3, TIMP1, E2F1, SERPINE1
Column: mmr-19-01-0293.nxml--Genes
Caption: plus software (Thermo Fisher Scientific Inc.). All of the primer sequences are listed in **Table I**  List of primersE2F1E2F3E2F7E2F8TIMP-1TIMP-2PAI-1GAPDH

Paper: PMC6297733
